Paper: PMC7432156
Source: Rummagene, which extracts columns of genes from supplementary tables. Genes are given as human symbols even where the study used another organism, and not in the table's order.

Column: fgene-11-00885.nxml--Gene
Caption: many of these family members lead to a wide range of NDD and symptoms (**Table 1**)  ATP-dependent chromatin remodelers are a frequent cause of NDDs. List of NDD implicated genes which are incorporated into ATP-dependent chromatin remodeling complexesARID1AARID1BARID2DPF2PBRMSMARCA2SMARCB1SMARCC1SMARCC2SMARCE1SMARCA4SOX11BAZ1ABAZ1BBAZ2BBPTFSMARCA1CHD2CHD3CHD4CHD5CHD7CHD8INO80SRCAPYY1AP1ATRX
Genes (26): ARID1A, ARID1B, ARID2, ATRX, BAZ1A, BAZ1B, BAZ2B, BPTF, CHD2, CHD3, CHD4, CHD5, CHD7, CHD8, DPF2, INO80, SMARCA1, SMARCA2, SMARCA4, SMARCB1, SMARCC1, SMARCC2, SMARCE1, SOX11, SRCAP, YY1AP1
